Paper: PMC8451719
Source: Rummagene, which extracts columns of genes from supplementary tables. Genes are given as human symbols even where the study used another organism, and not in the table's order.

Column: fneur-12-632063.nxml--Unnamed_0
Caption: as the geometric mean of the I/C ratio of each segment it contains. As **Table 3**  The I/C ratio and diameter of the occluded internal carotid arteryOcclusive partNon-occlusive partC1C2C3C4C5C6C7ACAMCA
Genes (6): C4A, C2, C6, C5, C3, C7
